Paper: PMC12550786
Source: Rummagene, which extracts columns of genes from supplementary tables. Genes are given as human symbols even where the study used another organism, and not in the table's order.

Column: BLOODA_ADV-2025-016752-mmc1.pdf-0-ARID1A
Genes (5): EZH2, ITPKB, CD58, NOTCH1, SGK1

Column: BLOODA_ADV-2025-016752-mmc1.pdf-0-ACTB
Genes (5): FOXO1, CD70, TNFAIP3, NOTCH2, IGH

Column: BLOODA_ADV-2025-016752-mmc1.pdf-0-B2M
Genes (5): GNA13, PIM1, TNFRSF14, IGK, CD79A

Column: BLOODA_ADV-2025-016752-mmc1.pdf-0-BCL2
Genes (5): PRDM1, H1-2, IGL, TP53, CD79B

Column: BLOODA_ADV-2025-016752-mmc1.pdf-0-BCL6
Genes (5): KMT2D, CDKN2A, H1-4, TET2, P2RY8

Column: BLOODA_ADV-2025-016752-mmc1.pdf-0-BTG1
Genes (5): ID3, DTX1, PIM2, MYC, STAT3

Column: BLOODA_ADV-2025-016752-mmc1.pdf-0-CARD11
Genes (5): MYD88, STAT6, IRF4, SPEN, EP300
